Gene lists read by software from the paper's tables and supplementary files (Rummagene). Names were converted to human gene symbols, whatever the organism studied; row order is not kept.

Genes (16): NRAS, EZH2, TP53, TET2, NPM1, ASXL1, KMT2A, PHF6, KRAS, RUNX1, WT1, KIT, FLT3, JAK2, DNMT3A, CEBPA
Column: v1.xml-Table_1-Gene

Paper: PMC7658795
